Paper: PMC3248403
Gene lists read by software from the paper's tables and supplementary files (Rummagene). Names were converted to human gene symbols, whatever the organism studied; row order is not kept.

Column: pone.0028403.s012.xls-Poor_Progn-Unnamed_1
Caption: at this higher stringency. The detailed results from the SAM analysis are given in **Table S3**  Details of probesets from the supervised signatures. (XLS)  Click here for additional data file
Genes (178): KRT6A FUT9 CBX3 TPM2 WFDC1 H2AC8 TNFRSF10B MCCC2 TNFAIP1 SNAPC1 HUS1 CEP97 TGFB2 MAGEA2 FDPS DDX51 IL24 F2RL1 EMP1 PGK1 VCAN RUNX1 IL1RAP APOA1 CHMP5 SEC23A ABHD6 MAGEA6 CLDN1 BAG3 BHLHE40 TMEM259 LMX1B SEC24A NOX4 PDK1 SERPINE1 CLIC4 CEMIP SBSPON PPEF1 ALOX15 STC1 SCD EDDM3B NMD3 H3C3 SLC27A5 TOX4 SORT1 ITGB6 PFKP GPRC5A CUL4B H3C4 H2BC17 WWTR1 RNF141 SPOCK1 HMGCR JAG1 NPC1L1 TTI1 IL13RA1 CSNK1G3 OTUD7B CTAG2 PLAU FCF1 GREM1 HSD17B6 ACOX1 ZCCHC14 C1orf116 ANXA2 H2BC3 IDI1 MVK EGLN3 SYNCRIP RGS2 ELAVL2 AMD1 GADD45B ACY1 TRIM23 ULBP2 ACSM1 FLNB FN1 AVEN SULF1 SLCO1B3 PLIN2 CA9 ALPG PLAUR PHLDA2 SRPX2 BEST1 NNMT DLGAP1 TBC1D22B VLDLR MMP1 GCNT3 CDYL ADM AQP3 MMP10 UQCRC1 TGFBI TREM1 RBMS2 CYTL1 CALML5 CTAG1B SERPINB2 IFNA2 TIAM1 ESM1 H1-2 CXCL8 GMFB RAB5A LOX SLC25A30 PDE4D TLE6 ANP32A HAPLN1 DDX31 CCN2 HIF1A CDK13 H4C8 COL10A1 STMN2 ANGPTL4 PTPN21 PDS5A THBS1 TAX1BP3 SPP1 KPNA1 TSGA10 KCNE4 RCAN1 HYAL1 RGS4 WASL NLGN4X TXNDC9 NF1 SLC2A3 ACTN1 ADAM10 AEBP1 ENPEP H2BC9 CRLF1 PPFIA4 PTPN12 CBFB LPA PSG1 LAMA4 LYPD1 RAB3B CYP51A1 ZP2 DESI2 MAGEA12 MYT1L H3C8 HES1 IBSP LARP4B

Column: pone.0028403.s012.xls-Good_Progn-Unnamed_1
Caption: at this higher stringency. The detailed results from the SAM analysis are given in **Table S3**  Details of probesets from the supervised signatures. (XLS)  Click here for additional data file
Genes (21): GZMH FAS IGL ABAT KLRD1 XCL1 UBD CXCL9 KCNA1 CDC42EP4 FASLG DOK4 ZNF3 TRA BMP7 GPR20 SSTR2 ALDH5A1 LPIN1 APOL3 AMY2A
